Gene lists read by software from the paper's tables and supplementary files (Rummagene). Names were converted to human gene symbols, whatever the organism studied; row order is not kept.

Genes (26): ABL1, ANKRD26, APC, ARID1A, ARID1B, ARID2, ARID5B, ASXL1, ASXL2, ATG2B, ATM, ATRX, B2M, BACH2, BCL10, BCL2, BCL6, BCL7A, BCOR, BCORL1, BIRC3, BLM, BPGM, BRAF, BRCA1, BRCA2
Column: MOL2-19-3578-s001.docx-0-ABCB1

Genes (26): BTG1, BTG2, BTK, CALR, CARD11, CBL, CBLB, CBLC, CCND1, CCND3, CCR4, CD28, CD58, CD79A, CD79B, CDC25C, CDKN1A, CDKN1B, CDKN2A, CDKN2B, CDKN2C, CEBPA, CHD2, CHD8, CIITA, CNOT3
Column: MOL2-19-3578-s001.docx-0-BRIP1

Genes (26): CRLF2, CSF1R, CSF3R, CSMD1, CSNK1A1, CTCF, CUX1, CXCR4, CYLD, DDX3X, DDX41, DIS3, DKC1, DNM2, DNMT3A, DNMT3B, DTX1, DUSP2, EBF1, EED, EGFR, EGLN1, EGR1, ELANE, EP300, EPHA7
Column: MOL2-19-3578-s001.docx-0-CREBBP

Genes (26): ETNK1, ETV6, EZH2, FAS, FAT1, FAT4, FBXO11, FGFR3, FLT3, FOXO1, FYN, GAB2, GATA1, GATA2, GATA3, GFI1, GNA13, GNAI2, GNAS, GNB1, GSKIP, H1-2, H1-3, H1-4, H1-5, TENT5C
Column: MOL2-19-3578-s001.docx-0-EPOR

Genes (25): HLA-A, HLA-C, HNRNPK, HRAS, HUWE1, HVCN1, ID3, IDH1, IDH2, IGLL5, IKZF1, IKZF2, IKZF3, IL7R, IRF2BP2, IRF4, IRF8, ITPKB, JAK1, JAK2, JAK3, JUNB, KDM6A, KIT, KLF2
Column: MOL2-19-3578-s001.docx-0-HAX1

Genes (25): KMT2A, KMT2B, KMT2C, KMT2D, KRAS, KRT20, LCOR, LTB, LYN, MAP2K1, MAPK1, MAX, MCL1, MED12, MEF2B, MFHAS1, MPL, MTOR, MYC, MYCN, MYD88, MYOM2, NF1, NFE2, NFKBIA
Column: MOL2-19-3578-s001.docx-0-KLHL6

Genes (25): NOTCH1, NOTCH2, NOTCH3, NOTCH4, NPM1, NRAS, NT5C2, P2RY8, PALB2, PAX5, PDGFRA, PDGFRB, PDS5B, PHF6, PIGA, PIK3CA, PIK3CD, PIK3R1, PIM1, PIM2, PLCG1, PLCG2, POT1, PPM1D, PRDM1
Column: MOL2-19-3578-s001.docx-0-NFKBIE

Genes (26): PRKCB, PRKD2, PRKDC, PRPF8, PRPS1, PSMB5, PTEN, PTPN1, PTPN11, PTPRD, RAD21, RASA2, RB1, RBBP6, RELN, RHOA, RPL10, RRAGC, RUNX1, SAMHD1, SBDS, SETBP1, SETD1B, SETD2, SETDB1, SF1
Column: MOL2-19-3578-s001.docx-0-PRF1

Genes (25): SGK1, SH2B3, SH2D1A, SMARCA4, SMC1A, SMC3, SMO, SOCS1, SP140, SPEN, SRP72, SRSF2, STAG2, STAT3, STAT5B, STAT6, SUFU, SUZ12, SYK, TAL1, TBL1XR1, TCF3, TERT, TET1, TET2
Column: MOL2-19-3578-s001.docx-0-SF3B1

Genes (22): NSD2, TNFAIP3, TNFRSF14, TOX, TP53, TPMT, TRAF3, U2AF1, UBE2A, UBR5, USP7, VAV1, VHL, WT1, XBP1, XPO1, ZAP70, ZBTB7A, ZFP36L1, ZMYM3, ZNF292, ZRSR2
Column: MOL2-19-3578-s001.docx-0-TMEM30A

Genes (50): ARHGEF17, BAALC, BCL6B, BMP2, BMPR1B, C1QTNF4, CA6, CAPN11, CCL17, CD34, CD99, CMTM2, CTHRC1, CYGB, CYTL1, DPEP1, DUSP26, ECM1, EFNA1, EGFL7, EMP1, EPAS1, FBXW7, FGF6, FLT4, KAZALD1, MME, MMRN1, MUC4, MYO1B, NPDC1, NPR1, NRXN3, OLFML2A, P2RY14, PON2, POU4F1, PRX, PTP4A3, RAG1, ROBO4, S100A16, S100Z, SEMA6A, SLC2A5, SLC45A3, SOCS2, STK32B, TSPAN7, WNT9A
Column: MOL2-19-3578-s001.docx-1-COMBAT1-specific

Genes (50): ADAMDEC1, ADM, ANKRD22, AQP9, C3, CCL13, CCL2, CCL22, CCL7, CCL8, CCR1, CD14, CD163, CHI3L1, CLEC7A, CTSL, CXCL1, CXCL10, CXCL2, CXCL3, CXCL5, CYP1B1, CYP27A1, EBI3, FCER1G, FCGR1A, FFAR2, FPR1, GPR84, HMOX1, IER3, IL1RN, IL4I1, IL6, LAMP3, LRRC25, MAFB, PI3, PLA2G7, PTAFR, S100A11, SEMA6B, SERPINA1, SERPINB2, SIGLEC1, SLAMF7, TLR8, TMEM176B, TNFAIP6, VSIG4
Column: MOL2-19-3578-s001.docx-1-COMBAT2-specific

Genes (50): ADD2, ADPRHL1, AEBP1, APBA1, APBB2, BACH2, BCAS4, BLK, CAMK2D, CAPSL, CD38, CSMD1, ESAM, FMNL2, GNAZ, GPM6B, GPT2, IGLL1, IRS1, IRX1, KCNMB4, KCNQ5, LDLRAD3, MGAT5B, NFATC4, NR4A1, NXN, P2RX5, PCDH9, PHACTR3, PKIA, PLXNB1, PPM1H, PRL, RAG2, RASAL1, RGS1, RGS16, RGS2, SALL4, SHROOM3, SLC16A9, SNX22, SNX25, SPINK2, VANGL2, VLDLR, VPREB1, WASF1, ZNF711
Column: MOL2-19-3578-s001.docx-1-COMBAT3-specific

Paper: PMC12688170
